Paper: PMC10889870
Source: Rummagene, which extracts columns of genes from supplementary tables. Genes are given as human symbols even where the study used another organism, and not in the table's order.

Column: pone.0296350.s005.xlsx-Sheet1-Unnamed_0
Genes (87): HBM, REG4, GALNT13, PTGES, SPEF2, ARX, C1QTNF7, VTN, HSPA4L, TAGLN3, VCAM1, DRD5, VILL, LGR5, TNFRSF13B, CUX2, HOXB3, FGFBP1, SLC16A4, PCTP, MEI1, NTNG2, MIOX, NFKBIZ, LIPG, H2AJ, ELAVL4, IL22, CAPNS2, GBE1, HAL, CEMIP, HBA1, GSTA2, FAM222A, RBBP8NL, AQP5, SLC16A3, KLF9, SLC26A3, HLF, CCKAR, IGLL1, HSPH1, PTER, COL24A1, DNAJA4, CDHR3, NOXO1, KCNK17, JCHAIN, VWCE, BST1, BCAT1, KAZALD1, PLA2G5, SERPINI1, SLC5A8, SEBOX, N4BP2L1, FGB, SMYD1, IL1R2, SLC6A20, TASL, MMP7, MEP1B, CXCL13, HSPA8, MEP1A, KCNS1, SOCS3, FAXDC2, SLC12A5, HSP90AA1, FOXI1, CXCL8, AMDHD1, CHRNA7, AXDND1, SLC4A1, RLN3, DNAJA1, SLC16A14, GRIP1, C3, MMD2

Column: pone.0296350.s006.xlsx-Sheet1-Unnamed_0
Genes (93): IL4I1, MMP7, S100A9, LCT, ALDH1A1, BPIFB3, CEBPB, G6PC1, ACE, SH3BGR, MEP1A, ART1, F13A1, PRKG2, ENPP7, ACOD1, CRABP2, SUSD2, CYP1A2, MMP9, CA7, SLC7A9, SLC2A2, IL12B, WNT5B, FABP1, NRG1, SOCS1, LIPG, IL1R2, TMEM86A, CUBN, PLEKHS1, SLC34A2, SLC26A9, NRAP, CYP1A1, CYP26B1, CHRDL2, TRPM6, TMEM61, FETUB, FMO4, MYOM2, ETNPPL, SLC6A17, KCNJ5, KRT19, AGMO, PCK1, SLC16A3, DAO, S100B, FAXDC2, ETV4, SPP1, CYP4V2, IFNG, NOS2, CALB1, OSGIN1, FABP6, COL9A1, WNT9A, OCSTAMP, G0S2, RAB11B, ITGA2, RFX4, CSF3, VWA2, MYBPC1, HGF, MME, STC1, FGFBP1, ADM, LEAP2, CYP2D6, LYG2, CRLF1, EGR4, HPX, INHBA, GLUL, KL, IL1B, TMPRSS15, HSPB9, SLC25A48, ADH1C, ADAMTS18, CCL4

Column: pone.0296350.s007.xlsx-Sheet1-Unnamed_0
Genes (90): VILL, FETUB, TFF2, GSDME, IL4I1, ADH6, BMP3, AJAP1, SH3BGR, RASD1, NIPAL4, FAH, STC2, TNFRSF6B, ADAMTS18, SFRP1, SLC7A5, MYBPC1, KCNJ5, SOCS1, CCL4, TM4SF19, MYOM2, IL22, CRABP2, NRAP, SLC6A20, PHLDA3, ETNPPL, DSEL, SLC7A9, BATF3, ANKFN1, NOXO1, CUX2, MMEL1, FAM180A, NWD2, WNT9A, NPM3, BPIFB3, STRIP2, MYOM3, SIAH3, CLDN1, PDX1, TMEM61, MMP7, SPATA4, TMEM86A, MYO16, DDO, GAL3ST2, CRHBP, COL9A1, GYS2, CDHR3, SLC26A3, S100B, TBX19, SOCS3, RGCC, ELOVL3, ADH1C, MAOB, CUBN, TTR, GDF9, VWA2, IFNG, PKP1, LYG2, ACOD1, ANO5, SLC16A3, RD3, GJB3, G6PC1, SEBOX, VRTN, FGF19, NPTX1, SLC5A12, SEMA7A, HPX, KCNA3, FOXD2, LOXL4, ANKRD1, AXDND1

Column: pone.0296350.s008.xlsx-Sheet1-Unnamed_0
Genes (89): SLC34A2, LCA5L, DKK2, HGF, APOA1, CYP1A2, OCSTAMP, LEAP2, LRTM2, FETUB, CA7, IL12B, BEST4, TMPRSS15, APOC3, IL4I1, HSPB9, SLC2A9, SH3BGR, SLC16A5, SUSD2, G0S2, SLC4A1, ATP6V0D2, SLC26A9, CASP14, MLKL, MEP1B, ACE, CRLF1, CSF3, MMP10, ENPP7, HBA1, AKR1E2, HPX, MEP1A, MME, HBM, TMC2, SPP1, LCT, DAO, IL20RA, WNT5B, RHOV, MMP13, F13A1, ACOD1, IL1B, SLC25A48, IL1R2, CHRDL2, INHBA, G6PC1, AGMO, S100A9, RLN3, KLB, AMN, APOA5, USP2, APOA4, NOS2, SLC16A3, FABP6, CXCL8, H4C15, PRKG2, CYP1A1, SLC2A2, MMP7, CCL4, FMO4, PLEKHS1, MMP9, GLUL, KCNJ5, PPIL6, CALB1, KRT19, CUBN, SLC6A20, FABP1, CAPN3, PCK1, FAXDC2, MYOM2, OSGIN1
